Source: Rummagene, which extracts columns of genes from supplementary tables. Genes are given as human symbols even where the study used another organism, and not in the table's order.

Genes (566): ATP2B4, AKAP9, RAB1B, PYGL, NAP1L4, RPL13A, NIBAN1, ARF4, G6PD, PCBP1, PDXK, MECP2, MTHFD1, RAN, RPL4, RAB1A, BROX, SUSD2, COL1A1, FLNB, TPPP3, WDR82, CKB, FBLN2, CAV1, AOC3, ST13, KRT75, SLC44A2, TUBA8, TPI1, PSMC3, RHOA, ARHGDIA, BASP1, RPS15A, CALD1, RPL9, RPL27, PKP1, CACNA2D1, SYPL1, FXR2, IFT56, CNDP2, ARG1, ABI3BP, AP2B1, HNRNPH1, MYH10, GNG12, ALPL, PSMB7, CLDN1, LANCL1, PARVA, EZR, COL12A1, DDX39B, PPP2CA, PDCD6, TPM4, ATP13A3, LCN2, KRT8, STX4, EEF1G, EPHB2, ENPP6, HSPA4, EPPK1, AHCY, ANXA2, PTPA, PSME1, RPS25, STXBP2, TP53BP1, DES, RPS9, H2BC21, RPL10, MSN, CFL1, CCDC93, XPO7, MFGE8, ARF3, UPK3BL2, S100A11, CAVIN1, ELMO3, EIF3L, HSPG2, PEBP1, AP3B1, GPRC5C, NPTN, H1-0, PDE4DIP, ALDOA, SMUG1, FLNA, PPP2R1A, GGT1, DYNC1H1, ENPP1, VCL, RPL14, ACTR3, SLC12A2, SDCBP, JUP, MYH9, EPHX2, FLNC, FRK, NT5E, MYH14, TUBB2A, TUBA1A, CAPZB, PPIB, TUBB4B, SULT1A1, RPL8, LIN7C, MYO5B, HSPA2, ANXA5, DLAT, CPNE3, GLIPR2, DOCK1, ST14, S100A10, EIF5B, CASK, SEC23B, DSP, GNAQ, YBX1, MYLK, RPS16, RAB6A, ATP2A2, PGD, MYL12B, PHGDH, SCARB2, NID1, RPL7A, RPL21, ENPP3, VPS13D, PDCD6IP, RPS11, RPL23, AIDA, CTNND1, SEPTIN7, RPS6, GNAI2, APOB, PTGFRN, RPS15, FCGBP, NSF, OGN, PSMB2, SDC2, PPP1CA, ALDH18A1, VIM, RAP1A, PLEC, MACF1, CPNE1, PLXNB2, TMSB4X, VPS35, RPSA, EHD4, CPD, AK1, CAPN5, NID2, PSMA2, DCN, UBE4A, YWHAB, SLC1A4, MAL2, ILK, MDH2, RPL18, SYNGR2, ANXA6, MUC4, KRT76, SEC16A, IGL, CLASP2, KRT20, COPB2, DDX17, TAGLN2, FERMT2, PFKL, CKAP4, CCT8, KRT19, UBA1, ANXA7, DPYSL2, TUBB6, PEF1, MAP4, HSPH1, KRT18, HUWE1, MYL6, LAMC1, SPTBN2, SRSF3, PSMB4, CLTA, SORT1, COL14A1, HEBP1, HSPA8, GNAI3, FBLN1, SSB, RTN4, GFPT1, EEA1, THY1, RPL24, AOC1, VCP, UBE2N, LMNB1, ARHGAP1, ITGA3, PSMA3, RPS3, RPL3, RALB, COL6A3, GNAI1, LAMA2, ITGB1, ELP3, EPS8, RPS8, EIF4A1, TSN, YWHAQ, RPLP0, TXN, PA2G4, RAB35, SFN, NPEPPS, PSME2, YWHAG, HNRNPD, GCC2, NRAS, FASN, H1-3, SELENBP1, TMPRSS6, H1-10, CYFIP1, CTSD, CAMTA1, HSPA5, CSRP1, NACA, MYO1A, CEP135, PRKAB1, NHERF1, PDGFRB, KPNB1, ALDH6A1, PLP2, RPL28, EIF4A3, ARF6, PSMB8, DPYSL3, CD47, PURA, ATP5F1B, SRI, RPS24, IL1RAP, RPL27A, MACROH2A1, EEF2, ALB, GNB1, RPL6, PSMA6, VAT1, PRDX6, SPTBN1, PSMB3, SNX2, VCAN, FKBP9, GDI2, CCT4, RPS7, TMED10, GPX1, ACTR2, RPL5, MVP, HSPB1, COPB1, AKR7A2, SERPINH1, RPS4X, SAE1, FGG, PTPRD, PYCR3, SMC3, WDR1, GPC1, CAVIN3, ACLY, EPB41L2, LDHB, CTNNB1, MYH11, HNRNPM, HYOU1, LRP2, H1-2, RPL22, ADAM10, RAB5C, AHNAK, LRP1, TACSTD2, GYG1, HAPLN3, VWF, PARK7, PRDX1, H1-5, LIMK2, NDRG1, SEC31A, CD109, PWP1, CTNNA1, HP, CDSN, RABGEF1, RPL19, PSMA4, RAB14, PODN, RRBP1, CAPS, DNAH5, COL15A1, FLOT1, VAMP8, PCBP2, MUC16, PABPC1, ARPC4, PYGB, GOLGA3, IQGAP2, COPA, CAPN1, LGALS3BP, RPL7, CD58, RAB2A, PSMA1, LGALS1, RAB5B, TUBB, DSG1, LCP1, RFTN1, EEF1A1, OVGP1, NANS, FLOT2, PRDX4, ITFG1, EFTUD2, CSTF1, MYO1C, HSP90AA1, PNP, KCTD12, PSMB6, GAPDH, PSMD11, CYB5R3, EHD2, LRBA, EMILIN2, STXBP1, RAC1, VARS1, AP2M1, LMNA, ETFB, SPTAN1, ELOA, ATIC, RPL13, INPP5E, QARS1, COPS4, ANXA4, ABI1, CCT6A, ACTN4, S100A4, PKM, CDH1, PSMB10, GNAS, TNC, CANX, RPS27, IDH1, RAB5A, ENO1, PGK1, RPS27A, NUMA1, PFKP, SEPTIN2, PRDX5, ACSL4, PGM5, PSMA7, RANBP9, NIBAN2, CALU, COL18A1, CAND1, ACE, CLIC1, TNXB, LAMB1, DDAH2, HSP90B1, CNN1, GNA11, RAD23B, RPL10A, FTH1, YWHAZ, JCHAIN, ARPC3, YWHAE, CLTC, NCKAP1, FARSA, RHOG, TMEFF2, HNRNPU, CCT7, CD81, ACTN1, EHD1, GSTM3, CCT3, SSR4, LAMA5, ITGA2, ACTB, CHMP4A, MELTF, TTLL12, CCT2, PSMB9, NDRG2, M6PR, IQGAP1, PTX3, TJP1, CAPNS1, HSP90AB1, ALDH9A1, HNRNPA3, PSMA5, RPS2, HNRNPL, TLN1, ATP1B1, ZNF638, RACK1, RUVBL2, MOV10, RPS5, TOM1L1, RPS26, GNA13, ALDH1A1, CAPZA1, GOLGA5, ALDH2, CAP1, PSMB5, COL6A1, NUP93, CSPG4, COPG2, RRAS, STX7, ACTR1A, ANPEP, FGA, STOM, HNRNPK, CD9, GCN1, PDIA6, COL1A2, PGM2, AKAP12, RAB11B, TPR, PSMB1, ATP2B2, FN1, LAMA4, ACTC1, PTK7, LAMB2, SLC44A1, TPM1, PDIA3, TOP1, ATP1A1, TCP1, TAGLN, AGRN, FHL1, EPCAM, LAMP2, RPS3A, PKHD1L1, CORO1C, SEPTIN11, TGM1, RAB7A, BAIAP2L1, CAB39, DDOST
Column: mmc4.xlsx-B_Exp_Emb-Unnamed_2

Genes (105): MELTF, CDSN, RPL36, CACNA2D1, ITGB4, ACTB, ANXA2, GAPDH, ZNF638, PKP1, SYNE1, LAMB2, SMUG1, DDX3X, ALB, ACO1, DYNC1H1, CLIP1, MYH10, CCT5, SRSF3, LMNB1, AIDA, ANXA4, HSPA5, FCGBP, ALDH2, VIM, JUP, CEP135, LAMB1, BAIAP2L1, INPP5E, ACTC1, ARG1, SYNM, FLNB, FARSA, KRT76, PPP2R5D, PSMA6, PLOD1, TSN, CLASP2, COPA, RPL3, FTH1, RPS27A, DSP, RASA4B, EEA1, AP3D1, KRT18, VCL, DNAH5, KRT20, TPM1, DOCK1, KRT8, SYNE2, BROX, PMM2, RANGAP1, SPTAN1, XRCC6, DDX31, SDCBP, DNAI2, MYH11, AHNAK, RPS3A, KRT19, CAND1, EMILIN2, LMNA, NUMA1, MYO1C, PLEC, HSPG2, KRT75, USP9X, SERPINB13, SPTBN1, IL1RAP, RPS16, MYH9, DSG1, UBA1, IFT56, MUC16, PBRM1, COG5, GNAQ, COL18A1, FKBP5, PARP1, ANXA6, TPD52, VPS13D, UBE4A, CSPG4, SMC3, TTLL12, HUWE1, FRK
Column: mmc4.xlsx-C_Emb-Unnamed_2

Genes (1444): TRIM47, CLINT1, ABCF1, VPS13D, FLII, GPM6A, VPS26A, PDXP, RPS3A, GSTK1, PICK1, CCT6A, SNAP23, RPS27A, MYO1C, PSMC4, CORO2A, LARP1, RFTN1, METAP2, SERPINH1, ACO1, PARD6B, SMARCD2, H1-5, SPON1, KRT8, SCAMP3, FCGRT, FTH1, TOLLIP, PSME1, YARS1, GPX4, ZNFX1, LAMB1, GART, IMPDH2, GSTO1, PRKAR2B, FMC1-LUC7L2, CAVIN3, WARS1, SPAG1, MTOR, STUM, SPON2, ANXA2, PTGR2, RPLP2, PRSS8, RPL19, RASA1, SRSF1, SLC6A8, FOCAD, PGM3, PRPSAP2, CSPG4, PPP5C, MACROH2A2, MUC16, ACTN1, COPA, VCL, CD151, TPMT, MYCBP2, SART3, CRP, CTTN, PGRMC2, CDC50A, RPS9, RPL28, IFT140, ZNF384, STXBP3, NT5E, BAIAP2L2, PRKCSH, SFPQ, STIP1, CSRP1, CCDC93, RAB14, CSNK2A1, PRMT1, TMED10, EFTUD2, DNAJA2, CUL4B, WDR5, COPZ1, FBLL1, RCN2, TJP1, STAT3, ALPL, SLK, TTC38, PPP6R3, FARSA, SRP72, TAPBP, METAP1, CDK5, RASAL1, DSP, STAU1, EHD4, LRP2, UBE3A, WASF2, ILF2, PGLS, STX2, CNN1, DSG1, SYNGR1, RRBP1, CYBRD1, FKBP4, ARL8B, ALDH9A1, SNRNP40, ESYT1, RPL4, LMOD1, LCP1, VPS29, FAM120A, FERMT1, HNRNPR, HSPA5, NOP58, IFT56, STXBP2, GAA, SEC16A, PDZK1, SYNCRIP, RPL34, TFG, PWP1, ARHGEF15, SNX9, IQCE, REPIN1, FASN, STAU2, PI4KA, CAPRIN1, CAPG, EIF4H, NAPRT, ALDH2, MYH14, TRIM28, YES1, SEPSECS, IL1RAP, CLTA, BAX, EML3, RTCA, NES, FAU, HNRNPUL1, ARL6IP5, TPM2, CAP1, HSPA8, HACD3, RPL35, RPS19, ARFGEF1, PAF1, RPL18A, DYNC1LI2, CAMK2D, SNX5, HNRNPU, ANKMY2, ARPC5, EIF3G, COPB2, TPM4, TTLL12, PTPN23, ELOB, TMED7, VWA1, CUL4A, TNS1, ANO6, MARCKS, SCAMP2, PRKAR2A, PPP1R7, FRK, ETFA, AARS1, DNAH5, KCTD12, VPS28, LPL, EPHX1, RCN1, ITIH5, PHGDH, GMPR2, MAP2K3, PIK3C2A, CALU, FLOT2, RAD23B, GNG2, DES, HECW1, PSMC3, PSMC6, MVB12A, STRN, PFKP, AKAP13, TNC, ACO2, KIF5B, RRP12, H1-10, RPS15A, CTPS2, NEDD4L, PRP4K, SRSF6, SERBP1, CLDN1, KRT71, GOLGA4, STX11, YBX1, TUBA4A, AKAP12, PRXL2A, MTDH, HNRNPM, AP1G1, ACE, HNRNPH1, COPB1, S100A16, MPP7, FDPS, PABPC1, RPL7, LRP1, ERH, RABGEF1, FARP1, AIMP1, VPS18, SPINT2, TM9SF3, RANBP9, CEMIP, IPO4, DBN1, ACOT13, ASRGL1, VPS11, PRPF40A, CAND1, HTT, AHSA1, PEF1, KRT20, SRSF2, ESRP1, EGFLAM, DDAH2, PBRM1, CYRIB, TAX1BP3, NONO, COPS4, PBXIP1, RABEP2, TUBB6, ARPC3, EEA1, ECPAS, DNM1L, RALB, ARHGEF37, EIF4A1, UACA, GTPBP1, IGBP1, ACADM, KRIT1, ALDH18A1, GNG10, CORO1A, AP1M2, ALDH6A1, CD47, MACF1, GNAQ, EIF3D, AAK1, PCID2, SPATS2L, SF3B2, ZMYND10, STX3, IVD, DCAF1, MTA2, KRT75, SARS1, GOLGB1, ALDH16A1, GCA, DNAI1, MAGOH, TNPO3, BCAT1, PSMD2, S100A14, BAIAP2, BLMH, SMARCC2, MTPN, KRT5, EIF4A3, LMNB1, CKAP4, NPR1, SUSD2, PSMA6, COL4A1, ARMC8, MRC2, PTPRG, SPATS2, EMILIN2, LASP1, BAIAP2L1, RARS1, RALA, CAPZA2, FLNC, CSK, ENPP3, CSTF1, PTPN6, RTCB, DCTN4, TUBB3, OPLAH, BPNT1, PSME3, AP1B1, ATP13A3, GORASP2, DHX30, BUB3, TMEFF2, LAMA2, MOV10, KPNA4, DOCK9, HNRNPH3, M6PR, LRRC17, SERPINB13, CGN, HSPB1, ANXA6, LUC7L, COPS3, ABCE1, MOCS3, ABHD14B, CAPN1, ARHGAP1, RAB10, PCBP2, CLDN7, TMED4, VAMP2, LMAN2, MUC4, DNM2, CMAS, DCTN2, TOP2B, OVGP1, GUCY1B1, AK9, RAB25, SYNE1, EPB41, AP1S2, TPD52, VPS37C, QSOX1, IPO7, TBCD, EML4, HP, GYG1, EIF3F, XPNPEP1, SEPTIN9, AHCYL1, OSBPL9, SLC12A2, PTPN2, GOLT1B, STAM2, UBR4, KRT7, PPP2R5D, ALAD, PSMD3, ACTL6A, SRSF3, CTBP2, NARS1, PSMD6, ADSL, ROCK1, GNAI1, RPL6, ALDH1A1, TRAPPC11, NUDC, HOOK3, HSPB6, RPL10A, RPS28, SNRPD2, TECR, ACSL4, PDIA4, STK24, DYNC2H1, RBBP4, CARMIL1, CPNE1, EIF3K, SYNE2, APOBEC3H, RAB5A, CRYBG1, ASCC3, NIBAN1, HNRNPAB, LMAN1, MYO1B, SPTBN2, CUL9, LAP3, QARS1, B4GALT4, GPS1, NQO1, NFIC, IPO9, DPYSL3, ATP11A, RAB18, NMRAL1, GFPT1, NAGK, LANCL2, RPS20, ABCC1, GOLGA5, ATP2A3, FXR2, TEP1, PSMC2, STEAP4, FN3KRP, RPS16, TSLIG3B, LPP, PFKFB2, PGD, HK1, APOB, MAPRE1, SLC4A1, GCLC, DSC2, POP4, PABPC4, SMC1A, UGT1A1, PSAT1, ISOC1, PPP2R5C, LGALS3, MTAP, DBI, EPS8L1, PGM2, NASP, KHSRP, EEF1G, ATP6V1G1, LZTFL1, PSMC5, RPL36, ERO1A, PPP1CC, PARVA, INPP1, ATP6V0D1, COPE, CTBP1, CCT8, MMRN2, DHX15, APMAP, AGO2, RPL9, DCN, PATJ, DGKB, AHCY, PURB, ANK3, TALDO1, MME, SNX2, COL18A1, TLN1, MAP4, RPL26, EIF4A2, LRRC59, DNAAF1, LLGL1, NRAS, RPL23, SLC3A2, MAL2, SNRPA1, FNBP1L, NEK1, PFKM, NAPA, TRAPPC8, GAPDHS, FGA, COL4A2, TRMT61A, CAV1, ACTR10, RPS15, GPM6B, FLOT1, SND1, HUWE1, FKBP5, RRAS2, DBNL, ERLIN1, PDE5A, RBM39, ABCA13, DARS1, LMLN, TPM3, SMU1, NUMA1, IGF2R, NAALAD2, PDHX, ARPC1A, PGAM1, TRIM25, TGFBI, HNRNPA1, UPF1, AOC1, FUCA1, TGM1, ABI2, VPS4B, SKIC8, OSTF1, HSPBP1, PLCB4, VPS35, ARL15, RASA4B, UPF2, UBTF, RPL13, HNRNPL, PARP4, POLR2A, GAR1, ZZEF1, LCN2, RPS27L, TGM2, AGR2, COPS8, FAM120C, DGKZ, PLCB3, PSMD5, ARHGEF10L, MLEC, MYO1E, CCT3, RABAC1, SPTAN1, DIMT1, RPL10, H1-3, PSMD12, ARHGAP25, RAB22A, PRKCA, LUC7L3, PAK4, PLCD1, SLC44A4, DYNLRB2, TSG101, RPS27, KPNB1, BASP1, DDX1, CKB, MYO1A, CCNY, TENM3, ECH1, PPP2R5E, PRODH, SUPT16H, SLC25A5, RPL31, PROM2, EIF5A, CNP, RRM1, CNOT1, ITFG1, NDRG2, CRYAB, SHMT2, SH3BP4, DPP4, NSF, ELAVL1, KPNA6, APEX1, ELMO3, WDR18, NUCLEOLIN, TMED9, INPP5E, BIRC6, SRP68, RNH1, PFKL, SCFD1, NCBP1, SLC28A3, ANXA5, COG1, EIF3H, ERLIN2, GET4, NAP1L4, KRAS, FKBP9, DST, CD109, EIF2AK2, RPL8, PSMD14, RPL7A, PSMD13, PLS1, XYLB, MDH2, GBA1, PDLIM5, CARM1, MRI1, ATP5F1A, DEK, CORO1B, NID2, NIBAN2, YTHDC2, ETF1, ARPC2, LRRN4, DDOST, EPB41L3, OCLN, SEC24C, GOT1, ARL8A, MUC13, TP53RK, BCAM, RSL1D1, CRB2, ACTB, CAVIN1, PLCH1, ADD3, MYO18A, CAD, RBX1, UBTD1, RPL32, CCT2, LMNA, DYNLL2, NANS, TBL1XR1, CUL2, PTK2, AADAT, SMARCA5, DHRS7B, CCDC91, EHD3, KHDRBS1, ILF3, RPL24, OAT, PRAF2, UBE2N, CNOT9, COPS6, ATP6V1E1, WDR1, PC, PDIA3, MYH11, ATP9A, TARDBP, RAB23, MYO5B, GALM, GLUD1, GMDS, AK7, TMC5, CLTB, PPP1CB, RAP2C, FGG, ACTN4, PCCB, ITPR1, CAPN2, RPS10, PYCR3, AQP5, SPAG9, PRG4, USP9X, ERAP2, HGS, ALDH1A2, CFL2, LRBA, MAT2A, SDK1, TRIM5, HMOX1, RPS5, NAPG, ENDOD1, CTSB, KRT17, CACNA2D1, PODN, RPL30, SAE1, VWF, PUM1, GSN, MYOF, LANCL1, PLOD1, TKT, A2M, MFGE8, RPLP0, VNN2, CENPV, DCTN3, RPS6KA3, FUBP1, ACTR1B, CBX3, CLIC1, ESD, PTBP1, AKAP9, AP2B1, SARS2, CYFIP1, HEBP1, AP2S1, WASHC4, ITGA6, NAT10, RPS4X, AKR7A2, PRKCD, FUS, GCDH, EIF2S3, PSMD1, ELOA, CUL5, CYB5B, UBE2V2, SUB1, SEC24A, ATP6V1A, PCYOX1, COL14A1, HSP90AA1, PITPNB, SKAP2, FBXW9, OSGEP, DNAJC13, MSTN, PALLD, MYO6, SF3A2, SNX6, EIF3B, LLGL2, OLFM4, RBM47, RPL21, CYB5A, ETFB, CALD1, FERMT2, DPYSL2, AHNAK, LDLR, PODXL, USP5, PDE4DIP, MECP2, PTPRA, RIGI, FAP, TKFC, ITGAV, USP14, TAGLN, NPC1, EIF3I, SKIC3, TXNRD1, ADA, EIF2B5, RPRD1B, SNRPD3, DIP2B, RDX, SSRP1, KIF2A, H1-0, EIF3L, MATR3, REEP5, KRT76, TPM1, DCDC2B, RAB39A, LCAT, FSCN1, EML1, TOE1, VWA7, PLCG1, DKKL1, EPHB2, COPG2, DNAJB6, CCT4, SEPTIN6, USP39, SYPL1, BCAP31, CNTN1, DYNC2I1, PDGFRB, HPRT1, MTA1, MOSPD2, NOP16, GALE, SMUG1, ACLY, PGM5, NOP56, SMARCA2, PCMT1, ELANE, HSPA4L, UBE2O, PLEC, EMILIN1, RPN1, USO1, IFIT5, HDLBP, MAP1A, TMSB4X, SNTB2, HNRNPA3, SEC14L3, SULF2, KRT19, AIDA, PKP1, SNRPE, PICALM, SPATA18, PPP2R5A, ASPH, HAPLN3, DYNC1I2, GDI1, OLA1, GNA13, ROCK2, EIF2B4, PSMD4, CCT5, PPM1G, ARL2, ZNF638, HP1BP3, ATP8A1, SEC13, VAPA, HNRNPUL2, EFHD2, ATL3, DNAJA4, RALY, SEC11A, OGDH, UBA6, IKBKB, NUTF2, RHOG, RPS11, EPHX2, RPS8, CCAR2, SSR4, CHD4, CCT7, SDCBP2, STX7, SF3B1, MUC1, LAMB2, RTN1, AP3B1, DOCK1, EFR3A, EPPK1, MSI2, NACA, SEMA3C, DPEP1, LNPEP, ZNF768, ATP6V0A1, HERC4, CHUK, ALS2, LGALS3BP, CCDC8, GAPVD1, SUCLG1, LDHA, RHPN2, EIF3E, IDH2, COL1A2, SIL1, HSPA4, KDM1A, CANX, CASK, KARS1, SRSF7, PTX3, RAD50, RTN3, AP2A2, PAK2, DDB1, SUGT1, TRRAP, C8B, AOX1, ATIC, VASP, CCM2L, ACSL3, ACAA2, RPS6, RNPEP, RAB35, DSG2, ALYREF, TCAF2, PDPK1, SMC3, MYADM, PMM2, FLNA, HSP90B1, PSMD8, TSLIG3A, PRKAR1A, MAP1B, HSD17B12, NHERF1, TGFBR3, MAPK3, HSPH1, GANAB, UNC45A, DENND10, VPS13C, PRELP, SMCHD1, PTPN1, MTHFD1L, TES, GPHN, RP2, SF3A1, ACTA2, SF3B4, ATP5ME, WBP11, SSBP1, ATP6V1H, PTPRC, DOCK5, CHMP4A, STAG2, POLR2H, SNRNP70, PRKACA, SPTLC1, NSUN2, RTN4, LARS1, CLIP1, GAS6, ELP1, UBE4A, ST14, RPL29, RANBP1, GNB4, BCAS1, QTRT1, CRYL1, XPOT, TPP1, ANKFY1, SEPTIN7, DNAJC3, PRKAG1, HNRNPA2B1, GPC1, ITGB4, PPP2R1A, GIPC2, CD44, IPO5, MATN4, SEC31A, PRKACB, DYNC1LI1, KIF3A, EIF3A, GMPS, EIF1AX, PA2G4, USP40, GIPC1, CNDP2, AP3D1, SWAP70, CAB39, RAB1A, CUL3, PLAA, ZNF629, NUCB1, RPL14, CORO1C, ENPP1, CYB5R3, RPS2, PRPF19, PKHD1L1, HAT1, HSPG2, EFCAB7, RUVBL2, COG5, SLC1A1, SMS, ACP1, PDLIM1, ACADSB, FN1, EPRS1, FARSB, GMPPB, ACTR1A, CDSN, CDH1, WASHC5, HDAC1, RBBP7, EXOC1, TRMT6, CAPN6, ACTC1, JUP, H1-2, PDCD4, ERP44, G6PD, SRPK2, AGL, RPL3, BLVRA, DDX39B, RPS24, EIF5, CNRIP1, WASL, ARCN1, RRAS, TPD52L2, EEF1B2, CS, DERA, MOGS, SYNPO2, HOOK1, COG4, TCP1, DHX9, GARS1, EHD1, RIC8A, DNAJA1, GAS1, ATP2A1, SCIN, CDCP1, KIAA1549, GYS1, GCN1, PYGB, GNAO1, LEO1, PSMD11, FAM234A, ARPC1B, TMEM67, ESYT2, SUCLG2, PKP2, SPTBN1, RPSA, ATP2B1, COPG1, MYLK, AP1M1, RPL18, EIF2A, SERPINB5, DNAI2, PTGR1, UBA1, LAMA5, PKM, PIGR, CSE1L, TMBIM1, ATP6V1B2, GLOD4, STAG1, CEP135, DDX3X, UBA2, EIF6, EIF2S1, ADD1, BBS7, ATP5F1B, CSNK1G3, NEK9, DAG1, ALB, HSPA9, MYBBP1A, GGT1, STRN3, STAT1, ARHGAP18, TXNDC5, MYL9, PARP1, TMC4, MAP7, CHTOP, UGGT1, NAA15, XPO1, PDLIM3, CLIC4, RUVBL1, CRIP2, NHSL3, RPL27, PSMD7, NCALD, RPL27A, PDIA6, API5, THYN1, CHMP4C, SEC23B, FBP1, ATP2A2, LMNB2, MAPK1, VPS16, DKC1, RHEB, SRI, RHOA, NUP93, CHMP4B, SLC6A20, HYOU1, WDR77, COL12A1, TXNL1, KIF13B, CLASP2, NCKAP1, FLNB, RAB8A, NIFK, C8G, RPL38, TBC1D10A, PELP1, IARS1, LAS1L, PDXK, DDX17, TRAPPC3, RPS17, NFIA, SLMAP, NME9, FDFT1, PAFAH1B3, GPRC5C, CAPNS1, TNXB, ARG1, PSMC1, ATXN10, MPST, DYNC1H1, CAST, ILK, PTGIS, ARMH3, DCTN1, SDCBP, RPA1, OSCP1, ELP3, CDC42, P4HB, RAB13, ZKSCAN8, CMPK1, CTNNA2, ALDH5A1, VIM, HNRNPD, ABAT, MYH10, FCGBP, ANXA4, CD48, RAB3GAP2, COPS2, XPO7, DECR1, SRC, CKAP5, ATG3, KRT18, EXOC4, LAMP1, RAB27B, PNP, COPS7B, RTRAF, AHNAK2, DNAAF5, ARAF, OTUB1, PCNA, VARS1, DDX54, EDC4, PPP2R2A, LTA4H, HMGB1, MYO5A, EEF1E1, SORT1, CBR3, SYNM, UPK1B, AGO1, ALDH7A1, TNR, ABRAXAS2, KIF21A, SDC4, CDC50B, SNRNP200, LRRC47, UGDH, RANGAP1, GET3, PAFAH1B1, ANXA7, BLVRB, SAMHD1, HERC1, TUBA1A, GFUS, COPS7A, PACSIN2, TRAP1, SEPTIN11, TWF1, IDH1, SSB, XRCC5, PRKAA1, SURF4, SEPTIN2, GPX1, SNRPA, DLG1, PYGL, GOLGA3, CAP2, WDR82, TNPO1, ASPG, MELTF, SEC22B, GAPDH, HTRA1, IQGAP1, KTN1, STRAP, VDAC2, TMPRSS2, PML, DDX31, GPX2, PROM1, ANXA11, SF3B3, RAB4B, PRMT5, NSFL1C, USP10, MYH9, RPL13A, PRKCI, DNAH9, CTSD, DDX5, RACGAP1, TMPRSS6, COPS5, RPS26, DYM, EHD2, LAMA3, PGK1, PAICS, GNPDA2, HNRNPK, RO60, OGN, ARRDC1, STOML3, EPB41L2, EPM2AIP1
Column: mmc5.xlsx-A_Exp_vs_Emb-Unnamed_1

Genes (7): SPTAN1, SPTBN1, ANXA6, ACTB, TPM1, PSMA6, ACTC1
Column: mmc5.xlsx-C_Emb_vs_Exp_Emb-Unnamed_1

Paper: PMC11994978 (part 2 of 2)
